Gene lists read by software from the paper's tables and supplementary files (Rummagene). Names were converted to human gene symbols, whatever the organism studied; row order is not kept.

Genes (224): PNPLA7, FBXO9, STX4, BARX1, SOCS4, PCDHGB3, SVIL, CEP72, TBC1D3C, PVALB, PRKCI, NSMCE4A, FAS, JAG1, TCHH, BRCA2, CDH2, SPI1, CDK16, SERINC5, SETD4, RBL2, SLC6A6, AGR2, PSMC6, LIF, NDUFB7, NDUFB9, PSG6, FARSB, ZNF622, CHERP, CLDN3, CCN1, RANBP2, AMIGO2, DBH, RPL22, TAB1, DNMT3A, SLC26A6, GMCL1, DDX18, UBC, CFAP221, BLOC1S1, NRBP2, GABARAPL1, APOO, ZNF346, TRIM63, PBX4, CNTN1, WDR93, HAP1, PSMD10, FGA, GPR173, PYDC1, TUBB2B, ERCC2, SORBS2, NOS2, MMP11, RPS6KA6, RNASE10, C2CD4C, EP300, BCL2, PEAK1, B3GALT1, NKX3-1, XBP1, PLA2G1B, ST8SIA6, PTPRG, HNRNPUL1, IFI27, NSF, EPC2, CCNA2, THBS4, TGFB2, GNB1, LRIG3, PTH2R, CILK1, MSX2, GRB7, KDELR3, P2RY2, SNAP25, CCL26, SIAH1, ADNP, KRIT1, ERCC4, NEDD4L, PDE9A, HMGN2, EPHA7, CGAS, SFRP1, F2RL1, PICK1, SFRP2, NDST1, JUN, GRAP, MTHFD1L, GJA5, CCL18, CRYAA, RHOG, RIOK3, TACR2, ATM, ITCH, PPP3CA, GHRL, GUCA1A, SERPINA9, STAT2, TP53I3, COX7B, RRAGC, HSPA13, CREB3, CDK9, ZFYVE1, MAP4K3, SLC3A1, VEGFA, SPX, PFKFB2, OSMR, CSF1, CDK1, NT5C1B, BMP10, RPL31, GAL3ST1, ATL3, KCNC2, STAM2, ECSCR, PTPN2, ABL1, RB1, SFXN1, CRIP1, SLC6A4, HLA-DRB4, KLF17, IRGM, FOXA3, HTR2C, ZBED4, GDF7, CYFIP1, CPXM1, FFAR1, RAB5C, EDC4, GPC2, EGR2, ORC6, ANAPC2, OR51F2, EBF2, POLD1, DCD, OCA2, SEPHS2, FADD, FOXN1, FLII, NFATC4, OR4F5, NHLH1, VTI1A, FYB1, TULP1, GAS6, RPLP1, SOS1, RAD21, CTNNB1, TNNT2, FER, RNF5, SMAD4, MYLK3, SIX6, TFAP2A, ACADL, CHGA, CLDN11, SH3GL1, EVI5, FGD3, TRPS1, DPF2, ISL1, MTOR, EPHB4, AKAP9, LINS1, MMS19, NFKB2, FGF22, MIS12, RAP1B, ZDHHC13, SYNGAP1, RBBP8, GJB1, HLTF, INTS5, OGDHL, BSPH1, CCDC93, ELFN1, SENP6
Column: pone.0200003.s006.txt--Unnamed_684

Genes (222): AMFR, NOP2, ATP6V0E2, PEX7, PSMB6, CACNB1, PLAUR, FOS, ADRA2A, STRN, GATA2, SYCE1L, ALB, AGTPBP1, PTBP3, PIK3CG, KCNN2, NCOA6, CHTOP, FBXW8, AGAP2, NOTCH1, CELF4, FGF23, NUP58, PRKAA2, ITGB1, ITPRID2, DUOX1, SMARCA4, SERINC5, PROM1, FGFR1, RIF1, INS, BCL6, APOA1, XYLT1, CSNK1E, RNF144B, ATP2A2, SLC1A1, PLCB1, MOAP1, CPNE1, ACTG1, CXCL8, NLGN4X, NME4, RINL, LEF1, SHCBP1L, TMEM88, CHEK2, CREB3L4, BIRC2, MACROH2A2, UBAP1, CEL, LMAN2, ENPP2, ID3, VASP, VDR, NDUFA12, RPS3A, VAV3, OPN1SW, NDUFAB1, HRAS, MACF1, TET1, HIPK1, OSBP, NLRP10, AARS1, OXTR, GTF2H1, STXBP6, BMP2, TAC3, MYC, TRIM54, YTHDF1, RANGRF, LEPROT, OR1L4, CTSB, CERS2, NFXL1, SIRT2, OR5F1, AMOTL2, DRAP1, KCNJ10, GTSE1, TBC1D2, IL33R, TRPV3, MYDGF, SALL2, DEAF1, PRKDC, MICALL1, KLF6, PGLYRP3, GLRA2, DNTTIP1, HTR2B, TRAF2, LOC102724197, CLPSL1, SHARPIN, OR10V1, IFNG, NPHS2, TRPC6, HLA-A, RC3H1, SERPINB10, CNOT3, CALM2, ATP7A, CARD9, BRAT1, JAK2, ATP6V0D2, MAJIN, RHOB, UBA1, FLRT2, INHBE, DYNLL2, ASCL1, TFR2, MAPK8IP2, CTNNB1, DHX9, HSDL1, CNTNAP4, AKAP13, PIN1, STAT3, GSK3B, SCNN1G, TP53INP1, HMGA2, UBB, PAFAH1B1, FURIN, UBQLN1, RAB14, CACNA2D2, RNF40, GPX1, SYT16, STX19, TMX3, HK3, MLKL, AGK, LSG1, ATP1B1, PPIP5K2, GLIS1, TGFBR1, GFM2, GUCY2D, ID2, CORO1C, BCL2L1, SLC2A2, ALDH3A1, SKOR1, CHMP7, PREX1, BDH1, NOL3, CLDN7, TRPS1, IWS1, GABRA5, RBM25, CEBPB, AKAP6, VAMP3, IFT27, CCL2, BMERB1, SLC26A6, TSC2, UNCX, GPD1, RPL7L1, MDFI, KMT2C, UGT3A2, ANGPT4, CLU, PTGS2, THBS1, ALDOB, MRPL46, ZNF540, HEPHL1, CREBBP, PTPN1, UCHL5, KLF17, KLHL42, SOX9, CORIN, C1R, ERCC6, C2CD3, FOXC2, CCR2, CLSTN3, PSMB11, PIKFYVE, PDE4B, CACHD1
Column: pone.0200003.s006.txt--Unnamed_685

Genes (216): S100A6, BAG6, HDAC3, SRC, WASF1, LRRK2, SLC6A15, CYP4F12, CHD5, PAM, RNF40, MRPS17, PTGER3, CXCL13, RNF169, DMRTC1B, EREG, VEZF1, HDAC5, GINS2, SYN2, PSMD12, FGF22, SIX1, CPAP, AGR2, B2M, NFIC, NME8, TBC1D15, MICALL2, BUB1, AKAP5, IDH2, H4C14, MAP3K20, PPP4R4, CYP2W1, HNRNPK, TNFSF15, CUL2, FGF23, CNOT6, PICALM, RPGR, SERPINF1, VAMP8, DHX40, APBB1, QPRT, ATG16L2, CHIA, APOBEC3G, PTHLH, UBE2B, FN1, STAT5A, ATP2B3, SPHK2, OTC, KCNK12, SNRPD3, PRKACB, ETS1, ITGB4, ARHGAP6, PDPK1, HPGD, UBE2V2, HOXC13, ID3, NDUFS5, NAA11, ALKBH6, MMP9, CHERP, GUCY2D, LGALS9, MRPL28, EVI5L, RNF13, OGN, SH3TC2, WHRN, TNFRSF1B, GUCY1A1, MAG, DAAM1, USB1, EHD2, TUBB4A, FURIN, OGG1, ODF4, EPOR, NPC1, CDK1, OPRM1, FXYD2, DUSP9, ADRB1, HIP1R, DGKG, DNAJC3, OR2T5, CAMK4, TWSG1, ANGPT1, DNAH5, SERPINA3, NANP, ODF2, SNRPG, ITGA5, B9D1, TGFBR3, IRF4, RPS3A, PDE4D, EDEM2, SOD3, TPD52L1, TMEM67, CSNK1G3, MIEF2, PHF21A, SCN8A, KIF2C, E2F8, IL1A, MAPK8IP1, SET, LHX2, HTR3A, OGT, CCR1, RAB20, TMC2, WEE2, CLNK, RPS19, CXCL16, GLRX5, LTK, DHH, KIF1C, SEC63, PSMB7, NRG1, ERCC6, CCL5, IFNA1, PLCZ1, TACR1, NFYC, NAGLU, RAD9B, GLDN, REST, NEO1, SLC6A18, PPP2R2A, NIT2, MAS1, ACTN4, SIRT6, GDPD5, ERRFI1, SETD2, C5AR1, EFNA1, ATP10B, IRS2, UCP2, PNPLA6, YEATS4, ZNF268, DAG1, CDC42, GAA, MT3, CHEK2, SMAD2, NAPEPLD, NR4A1, CTSK, KRT24, BCAM, DMRTA2, CR1, LIMS1, UQCRC2, PRKD1, NFE2L2, NDUFA7, POLN, H2AC11, PPY, CTF1, RSPO3, CNN3, POLD3, PRKAR1A, PAK6, TFRC, POU2F2, TNFSF4, SUPT20HL2, TNIP3, PRKACA, SAXO1, CEMIP, GRIN2A, OR13C5, SNW1, GPHA2
Column: pone.0200003.s006.txt--Unnamed_686

Genes (222): SPART, SMC1A, FASN, SEC61G, FZD3, SERPINE1, COP1, MAP2K1, GOSR1, NGF, DNAJC10, NRG1, HLX, P2RY6, PPEF2, CTTN, SMARCA2, AFG3L2, THNSL2, BAIAP2, NCDN, PAPSS2, BIRC5, COX6B1, CR2, TACR3, FZD8, MEGF10, ITGB1, SLC30A1, NSUN4, MMP25, PSMC5, GIPR, ZNF205, SEPHS1, ACD, FITM1, SYTL5, NME6, DAPK1, LPAR3, PICK1, RPS6KA4, DUSP29, SCT, PLCD3, SERPINE2, QRFPR, TGFB1I1, H2AC4, PLN, STAT2, PRKCD, FOXB1, INTS13, CHRNA7, INSM1, SLC9A6, ME2, ACAN, PPP2CA, KLHL41, PHF12, GSK3B, ENPP1, ATM, AMBP, RAB11A, XYLT1, PIK3C3, RGS11, KATNA1, CPAP, CDC16, ITCH, HMGA2, FGF17, CALR3, ATP6V1B2, KCND2, CAV2, ACAP2, WFIKKN1, HNRNPA3, MRPL27, UBE3A, HSPE1, CDX1, NUP58, PSME1, DGKD, RNF14, DHX33, KAT2A, HOXA10, CAST, AGT, EML1, RUVBL1, XYLT2, AKAP9, SLC16A2, MAPRE3, TMUB1, NR1H3, IFNA10, PCGF5, RETREG3, CRYM, ARPC2, GOLGA8B, TIPRL, ADCY8, LAMTOR1, GJC1, C8orf44-SGK3, IL36A, CHMP3, KLB, PFKM, TDRD9, CUL7, TOMM5, MAGI1, RHO, RAC1, ZG16B, TJP2, PRKCE, NDEL1, CCL19, NUP153, SHANK1, FGF6, FUNDC1, TGFB1, LRFN2, STAT5B, ATF4, AGBL4, KCNH6, FBN1, BIRC7, TRIM6, NELFB, SLC22A7, STRADB, BLNK, OR2H2, EFNA4, NR2E1, CRMP1, PENK, VDAC1, KLRK1, DMRTA2, EIF2AK4, ZNF695, OAS3, HSPG2, ARHGAP30, NME9, MUL1, SUN2, BMP1, SCN3B, CPOX, PINK1, SKA2, ZNF148, C4B, TBC1D19, WNK3, DHODH, AGER, HLA-G, TRIP13, RETREG1, ACTA1, KRTAP5-9, S100G, YWHAE, FGF8, P2RX1, MYO1G, B4GALNT3, RALB, MAP3K20, DOK2, OR51A2, CPNE5, LMAN1, AIMP1, VCAM1, CORO1A, DNMT3B, VPREB1, AKR1C1, GRM4, DPM1, IL3RA, SPAG9, GSX1, OXNAD1, ASPM, TMEM43, FOXP2, TP53BP1, F2R, EDN2, FNTB, STMN2, SGSM3, LGALS1, APC, RAD1, DHX16, SPRR1B, IGF2R, KAT5, PREX1
Column: pone.0200003.s006.txt--Unnamed_687

Genes (225): RASL10A, RFC1, THRSP, C2orf15, TMEM150B, ASAP1, SERPINF2, PNPO, TMED2, GOLGA5, PLCB4, THOC2, LCK, UBXN1, TAS2R45, CMTM5, ANK1, DDX6, PSMB1, RGS7, VEGFB, MEF2A, PLXNA4, MAPK11, VAPB, CRABP2, PSMB11, HLA-DRB4, TP73, NTRK3, ESRRA, NDNF, GJA1, SCPEP1, SYK, VAPA, MESP1, LRP1, PARP1, HSPB1, TMOD3, CLDN8, AARS1, ALK, CAND1, OR5B12, LCE2B, SMC2, NCOA5, NDUFC1, PSMD13, GPRC6A, LHX6, EMX1, CD63, NME1, SELENOS, CHMP2B, RUVBL2, KCNJ11, IL33, PTF1A, CDH16, EPB41L1, MKNK2, PRDM1, FNTB, PSMA5, NCSTN, CUL2, DNALI1, ANKRD27, PTGER1, PGAP2, LAMA5, TFIP11, SLC37A4, SEC24C, HOXA5, HNRNPU, MACROH2A2, LATS1, GNA12, NPY5R, TRIM15, PDZD8, GCH1, SUSD4, SPPL2B, PLA2R1, NFS1, TMC1, SHMT2, EDAR, IL12RB1, ATP2C1, RAMP1, ABCB7, ZNF395, BRAF, CNOT7, MSN, ARHGEF11, STIM1, EXT1, ACP3, APC, NPSR1, ADK, HSF4, PI3, RECQL5, TP53BP2, PTTG1IP, SHROOM2, CRHR1, AP1S2, ORC1, CXCL1, FOXO1, RDH12, IL21R, ABHD10, FYN, MBTPS2, RND3, RAP2C, OR51A2, FTCD, CAV3, RPS14, SELP, GRID2, PNPT1, GPR153, STX4, GPR143, GAR1, TRPS1, RNF126, FUNDC1, SMAD7, CD74, CD79B, PALLD, FCF1, WDR59, PRKD2, HOXD13, TBXA2R, IL17RC, HLA-DQA1, THBS2, DRD5, PEX14, IGF1, HYAL3, TRAF6, TRAPPC1, PRAMEF25, PKD1, ZNF583, MED12, GATA3, NAA60, AGPAT1, ARRB1, GRIN3B, OAZ1, RASGRP4, VSNL1, PACSIN2, AR, EIF3B, DDB1, PAK6, RASGRF1, GABPB2, KDM1B, FGF21, TMLHE, CRYBB3, SOX1, CCL11, DENND4C, RHOH, ST8SIA6, GATA6, GPHN, NFASC, ERRFI1, ANXA6, CREB3L3, KLRC2, GALNS, PER3, KRTAP20-1, DPF2, PPP1CB, FOXA1, PTPA, TSHZ3, DUSP3, YBX1, PRKCG, SH3BGRL3, STOM, SYDE2, CDK6, LIN28A, PDCD6, RACK1, ATP6V0A4, FUOM, APBB1, PRKAG1, HACD3, RIPK2, CST8, ADAR, RAC2, LRP6, JCHAIN, SEMA7A, GUCY2F
Column: pone.0200003.s006.txt--Unnamed_688

Genes (217): ALX1, HRAS, NTS, DOT1L, SPHK1, IL24, IMPACT, ACE2, PYDC1, ZDHHC21, NRG1, FABP1, TIAM1, PHPT1, PPP5C, PECR, ING5, COL1A1, CSNK1E, MET, DIAPH3, TAAR1, CTNNB1, FADD, GAB1, PHYKPL, DDX3X, NDE1, EIF2AK3, PEX14, PPARD, KDM2A, HPGDS, KRTAP26-1, DAB1, TBP, HEG1, CLEC4G, GAS2L2, SLIT2, VCAM1, ZNF446, RABGEF1, HNRNPDL, HS6ST1, WNT5A, ARHGAP33, ZNF8, FUNDC1, DLL4, SYK, RNF128, RAF1, HIBADH, AFG1L, HSPA5, SPTBN4, RGCC, CENPE, RASGEF1A, SALL4, RELN, CTLA4, TOM1L1, MAP3K14, XCL2, ERO1A, TMEM109, OR5W2, PLA2G4B, MYH14, GOLPH3, YTHDC1, SMURF2, EGR1, NRXN1, BDH2, DPEP1, DMRTA1, DUSP18, ADCYAP1, PRKCI, TNFRSF14, GRIA2, NDUFV1, SCRIB, PDX1, GPD2, ABCC8, CBARP, TRAPPC2, BST2, TENM2, AK8, AK2, CLASP2, CUL5, PRKDC, CDH1, UGT1A7, GABBR1, SLC11A1, INPP5B, CFAP46, SNW1, RAG1, NAPG, ALDH1B1, APOA1, CLN8, TAS2R41, ACAD8, FER, ICOS, ABCC9, MAPK10, OPRK1, XDH, CPA2, FBL, NR2E1, SPTBN5, SCMH1, FBXO7, PTK2B, IFNA14, HOXC10, PTCD3, CPEB2, GNAT2, USF3, CDK6, SCRT1, FBXW11, APOE, NME8, ATP8B1, MCM8, CTDNEP1, TGFA, CLDN15, RAB4A, FNIP1, RPS6, LMNB2, DNM2, DKK1, SEMA4D, PIK3R3, NKX2-1, PIK3CB, SNRPD1, HMG20B, CHD5, MAPK15, PBRM1, SMARCA2, PDE4A, CD8A, OIP5, ARHGAP19, GHRL, HLA-DQB2, LEFTY1, UCN, KCNH2, BLOC1S2, ACOX3, SLC24A5, TCIRG1, DGKH, ITGAV, JPH3, MORC3, KDM5B, MAP2K1, ABLIM1, CD6, EIF1, MT1G, FITM1, JAK1, RUSC1, NKTR, CHML, SH3GL2, NPY1R, CACNA1C, NOL12, SLC15A3, COPS2, CREBBP, TNFAIP1, TRIM58, ADRA2A, PMP22, IFT54, AKAP5, CASP8, PLEKHG5, PSMD5, CCAR1, ACRBP, PLSCR1, H3-3B, ENTPD5, MYOZ1, AIF1, RANGAP1, SYNDIG1, U2AF2, C8G, MICAL2, PTPRC, CIB1, ZNF384, RAB10
Column: pone.0200003.s006.txt--Unnamed_689

Genes (219): UGT2B17, ITGB1, PTGER4, POLR2D, FLRT1, FABP3, TFB1M, SLC25A29, TBC1D30, OR1E1, BDH2, NRIP1, NEDD4L, HMGB2, KALRN, NSMF, SEMA4D, HCK, HTR6, VTN, SIX3, CCR7, TBL1X, APOA1, APP, SIAH3, HAND2, SNTB1, ZCCHC17, HJV, CXCR4, BCAR1, TLR4, NOD1, CEBPG, POLRMT, DAPK1, SYN1, FEZ2, MED12, CLU, XRN1, EXOC7, SLC2A4, WDR62, CREB3, IL3, KCNA7, PCNA, MERTK, ZSWIM1, EIF2B4, CD4, PRKAG3, TLX1, HLTF, OGDH, NRXN3, HDAC2, IGL, TNF, CRX, ADAM9, SOX9, AGT, MYO19, GRIN2C, PDK2, NIPBL, YWHAE, RPL27, OR2Z1, SNX9, CHCHD10, CRAT, FNIP2, KCNK1, DMRTC2, ASIP, DMAP1, EYA1, ARHGAP12, RAD1, PTCD1, TAF1L, POP1, ATF4, ERC1, SLC9A1, CYP26B1, RNF121, STRN, FOXO3, LRAT, MOV10L1, HNRNPL, PRNP, SRCIN1, PTGR2, SUPV3L1, PLIN1, XRCC3, NRG1, AXL, HOMER3, ATP6V1B1, ILK, STK39, P4HA1, MMD2, GCG, APOE, ANTXR2, ATP6V0C, QPRT, PLAUR, INPP1, PPCDC, TBC1D26, HMGN5, TAF7, LDLRAD4, ADAM17, GPR141, MACF1, FGF9, MID1IP1, GJB5, LAMA3, DNAH5, PITPNA, SLC9A4, ZNF675, NUMBL, SNRPB, NMUR1, PIK3CG, CAMSAP3, XRCC6, PRPS2, SLC11A1, AVPR2, H2BC14, SUMO3, CACNB4, SPINT1, KRTAP5-4, SERPINF1, DAB1, DEFB107B, PTPRA, GRB10, STX18, MPP1, CAMTA1, EEF2, NOTCH2, TINAGL1, IRAK4, GCAT, POMGNT2, MSH3, CACNA1B, RHOA, CALCR, SNAI2, IL1RN, CRK, SP5, STAR, KITLG, HTT, GNB4, ALG2, TBX4, TNFSF8, APC2, NR2F2, RAD54L, SETD6, CATSPERG, PTBP2, ASPM, MTHFS, RAD23B, CYLD, RPS12, MAP3K11, PHF19, WNT5A, C3, TNKS2, RGN, UMOD, FBXO25, TMEM176B, EEF1E1, SCX, CTSE, DPYSL5, RALB, MRPS15, ALB, FXR1, SMC3, RASGRF1, RABL6, SYNJ1, HLA-E, TNFRSF9, C5, TBC1D10B, GSTA1, NCK2, PIK3R6, IGLL1, ZW10, PSMA7, OR11H6
Column: pone.0200003.s006.txt--Unnamed_690

Genes (217): TBXT, POLR2K, RAC3, RDH14, GAP43, GDF2, PIK3CB, HIGD2A, VWC2, DACH1, OR52N2, SKA1, TGFB1I1, POLR3GL, C3AR1, KGD4, DNM1L, RTN4R, MAGEC2, MAP3K7, CDC42, MC1R, MAPK3, GAPDH, ITGA8, VCP, KDM1A, TUBA1A, CAV1, EP400, OR10A7, PRC1, KIF5C, KIT, HTRA2, RICTOR, RARRES2, LGALS9, GNG5, SCNN1B, KCNJ11, NOS3, SMC5, UBB, ASIP, MRPL23, DIXDC1, DNAJC1, ZNRF3, SLC30A8, NHEJ1, MANEAL, IL26, NKX2-2, PDE10A, MAP2K6, ZNF561, SKAP1, RPS6, ADGRF3, GP1BA, SPTSSB, PTPN3, MPP2, SPPL3, SOD1, GRIK2, CDK5, HMGCR, F5, TDRD7, TRAM2, MEF2D, ABCC3, NFX1, OXT, SLC17A2, PIGT, LRP4, CABP1, OR13F1, SFRP1, BIRC3, MCF2L2, TPBG, NTRK3, UBIAD1, CFL1, CAPRIN2, CNOT11, KLF13, CDC25B, SYTL3, PARK7, GAL3ST1, PROK2, BDH1, IGF2R, CELSR2, TMEM129, PSMC6, GALNT5, PGAP2, SLC30A2, ORMDL3, MTERF3, OLFM1, ADCK1, TAS2R45, CA12, CLDN19, EXOC4, CYP27B1, FGF1, TARDBP, TOP3A, FGF18, CA2, PRSS12, RAD18, ALKBH3, ARAP3, NSD2, RAE1, SLC25A47, CADM2, PTBP2, RIPK1, RAC1, GPRASP3, DLG1, BOLL, EPCAM, LIPG, ERCC6, INSM1, SYT5, AKAP17A, NR2F6, CSK, ARHGEF2, UCN2, GAD2, MGST3, CSNK1A1, SEC61G, FRS3, NDUFAF2, PTPN22, MYH11, MTERF4, TLR3, FASTKD1, HNMT, SYT7, FLT4, SH3BP1, KAT2B, POLR3G, DAP, RPL35, MGST1, GPM6A, SLC5A8, RAPGEF1, HMOX1, TEN1, MYO5A, TPCN2, PLXNA1, DUSP4, STS, VEGFC, AMBRA1, RASGRF2, EPO, WTIP, ABCB8, CHRM5, IFITM1, LRRC4C, NDFIP2, APOE, SERGEF, TCF7L2, ADA, FAT4, GNAQ, KRTAP1-3, BRCA2, CNMD, KCNIP1, DNASE2B, UEVLD, TGFB2, NSD1, SNRPG, ANG, STARD9, CTRB2, CTNNA1, CLIC5, PLCG1, XPNPEP1, HIF1A, SMPD4, NELFE, COL16A1, DIO1, PPARGC1A, JAM3, RBM3, IL12A, TSSK4, CD300LD, CCT3, RPL27A
Column: pone.0200003.s006.txt--Unnamed_691

Genes (217): PLCD4, FLNB, NCK1, EVL, DDX20, SEMA3A, PPP2R5A, STX1B, RPS11, STX1A, OR1S1, PATL1, DAG1, NDFIP1, TARS1, QDPR, TAS1R3, ADAMTS1, ZFPM2, SLC25A20, TMBIM1, STX3, RAB1A, CALM2, STK16, CCL3, APBB1, TGFBR1, PTGER3, PIK3CB, RAB11B, OR5T3, SLC6A8, PFKFB4, ARID1A, STXBP2, RASSF9, BCR, RACGAP1, NDUFS3, SEMA3D, STAT3, ASCL2, STK35, RB1, FABP4, ENPP6, MAGEA2, FGF2, LHCGR, PANX1, PNKD, CHST12, ANO6, MPC2, STXBP1, PHIP, ARF4, ABL1, RAB35, ITGB7, GPS2, COX6A1, EFNA1, ETNK1, TRH, CD70, TCIRG1, ADORA2B, CXCL11, WNT5A, PSEN1, GSX2, MMP8, NMU, FLOT1, PDGFA, KCNK3, CATIP, ATP1A2, PTPRF, OR2T2, EPO, KIF24, VKORC1L1, TUBB1, TAP1, APOB, OSBP2, PLK5, VAX2, GRM2, GPRC5B, SOD1, LIN28B, SLC2A8, RPIA, TMEM176B, PSMD14, C1RL, SORBS2, PYCARD, ADORA1, LALBA, DPYSL3, APOA2, CXCR3, USH2A, ITIH2, ALDH5A1, ENG, PNO1, DNM1L, CTDSP1, ARHGAP26, PSMA5, SUMO1, SLC32A1, TNF, IKBKB, SDF4, UGGT1, PCBD1, LTBR, SIN3A, NIPBL, KRT10, ITIH4, RPL11, RASAL3, IL1B, RABIF, SERINC3, PPA2, CRHR1, SHH, PMP22, TMPRSS11D, FOXM1, TCF4, GAREM1, TBC1D4, FBXO6, SCGB3A1, FCN2, GABRB1, CASP9, CPEB4, RASGRP2, PLK1, CDC14B, SRP68, COA7, RABGEF1, VPS4A, SLC33A1, AGO3, FOXD4L4, AZU1, GINS2, ALDOA, FRS2, HNF1B, DNM2, FLVCR1, HTR2A, NOD1, KCNJ9, ADRA2A, APOC1, EIF5A2, CCDC85B, LDLRAD4, TPPP3, NDC1, FGFR2, C4BPB, JAM3, SLC19A2, CD44, CSRNP2, PRRX2, ZNRF2, EIF3A, MRPL16, HHAT, SMARCC1, SPAST, HRH4, NOTCH4, ERCC2, PDK1, OSBP, OPN4, ITIH6, GATA5, USP15, TMX4, PRKAA2, E2F6, ANGPT4, STARD3, NSMF, PLPPR5, SOX8, HIPK2, FBXL14, SYNGR1, PPP5C, NTRK3, CD5, LY96, SLFN11, DYNLT3, BMP4, INHBB, DIRAS3
Column: pone.0200003.s006.txt--Unnamed_692

Genes (221): MAEL, UBE2N, MACO1, OR1S1, DEGS1, PPP3CB, BAD, FMN2, SOX10, TAP2, ZSWIM7, BAX, SLC7A1, OR2H2, RAB8B, VPS9D1, SYT9, GSTM5, DNAJC2, BCCIP, NOTCH1, MAVS, PSMD8, FCN3, COBL, GGTA1, SMARCD3, SMDT1, RASAL1, EPS8L2, MCHR1, CASP8, HOXC6, BGLAP, FGF1, KIF27, MAP1LC3A, AXIN1, SCN4B, CRX, P4HA1, ING2, CIDEA, IMPA2, SLC24A1, VEGFB, EGR3, DOCK5, OR4K2, ACTN2, RIC1, BCAP31, PARD3, GRIA3, LZTS2, TYK2, NCAM1, DDX3X, GPC3, RIPK1, AGT, SLC1A5, ATP7A, SRF, SEC23A, THBS1, MCF2L, BABAM2, PIK3C2A, PLSCR2, NAA16, HOXA2, CCNL1, VEGFD, PYCARD, TFDP3, HSPD1, MAX, NPEPPS, SHH, KMT2A, RASSF5, TRHR, UBE2L3, COPS6, TRIB3, HSP90AA1, GATA6, SLC7A14, RNF8, PSMD6, OR52I1, GLRB, GPR83, SLC25A4, CDX4, ST14, JAKMIP1, DCSTAMP, PPIL2, LUC7L2, EZH2, PRKCG, ZNF681, ABHD6, MKKS, AGTR1, ITGA2, RHOQ, OLA1, XYLT2, LRRC8D, SORD, PSMC6, ARHGEF1, PTPRZ1, SORT1, SERPINE1, AKTIP, VASN, SCPEP1, TMEM138, CHRNA6, OSCP1, TNIP1, MESP1, HOXB13, GATA3, ULK4, CYP2F1, CHORDC1, PROX1, TAF7L, NSMCE1, SLITRK6, ANKS1B, NFASC, APRT, RDX, ADAMTS16, EVI5, TWF1, SLC25A37, FGD6, CDC14A, OR1C1, CDCA5, SCUBE1, SH3KBP1, WDR46, TCF7L2, LYRM7, ALK, RHOBTB1, DSCAM, UBE3A, HBB, CTNNA3, ASIP, RAB40B, GRM7, GPR173, TLR10, SPINT1, EPHA4, CALM2, GNB4, INTS10, PATZ1, CHFR, RIPK4, PTTG1, MIS18BP1, PTGDS, MRPL10, DYNAP, BRAF, NT5DC4, CSNK1E, HINFP, PTCH1, ZNF189, KCNE1, LPCAT4, FBXO10, DUSP14, TPBG, OR8A1, MTMR2, NDUFS7, ZNF217, P2RX4, DNAJB2, CD55, PARK7, TGFB2, PDGFB, OXSM, MBD3L3, ADCY1, ZZEF1, RAB11A, RPS27A, CNR1, ADM, INS, ABCA2, CAMK2A, USF1, RPAIN, ECD, CEP290, RP2, UHMK1, NUP88, PDX1, RPS12, NOS1, MTOR, UBE2I, PTGS2
Column: pone.0200003.s006.txt--Unnamed_693

Genes (212): OR6C3, COL7A1, IFT20, APOA2, IFNB1, SCYL3, MAPKAPK2, AXIN1, MEGF11, ABCC4, IQGAP1, IGF1, CD46, KCNJ13, PFKFB1, SIRT3, KCTD6, EDNRB, EPC1, MRPL44, ARL13B, SLC4A10, SIPA1L3, PCDHGB2, MET, PTH1R, LMX1B, DYNAP, MAP4K2, PFKP, TBXT, GGA2, SLC39A12, TDRD12, DNMBP, RXFP1, UXT, BTRC, EPO, DNAJB2, KCNC4, CHRNB1, FDX2, TRPC7, DCK, SERPINI1, RPLP1, XPO1, TP73, EYA1, DNAJC27, TPP1, ABCA12, GADD45GIP1, NME5, VMA12, MRPL21, WNT2, GDF6, TNFSF11, SOD3, SARM1, HRG, USP44, GTF2F2, BAG4, DDC, TRPV4, TTN, HSPA8, ETV1, CDA, RAB11B, TRIO, DCLK1, SIRT1, SHISA5, CTBP2, PPP2R1A, TMEM231, PRPSAP2, KATNB1, MC3R, BIRC3, BARHL1, GRM7, PTGIS, NR1I2, TESMIN, HAX1, MAFA, TGFA, PIGN, FCGR3B, BSN, SNUPN, NEUROD2, SH3RF1, CPA3, LPAR3, PTGER1, PTTG1IP, SPDEF, CD80, MYH4, C4BPB, RALB, HSPA5, C4BPA, FBXW7, CEACAM1, CBX3, SCGB1A1, CENPC, SYNJ1, MRE11, ADGRF4, RAC2, BCL2A1, USP9Y, LRRK2, DRD2, VCX, FOXO1, CRYAB, G0S2, RASA2, DCTN1, SOCS3, EIF2AK4, THSD7A, S100A13, RB1, FLOT1, PGAP1, NDUFA7, HLA-DRB5, UNC5B, RTN4R, IL23R, TXNL4A, PLEKHA7, CD19, DNAJB6, MAPK14, ELOC, NECTIN2, GUCA1C, NR4A1, SHROOM3, NF1, PSMC4, GPD1L, KIF15, MATK, MAGI3, TADA1, BMPR1B, CYP3A43, GCM1, FUOM, BAK1, EEF1AKMT1, PINK1, CRX, CSN2, PTPRM, ITGB6, CHRNB3, ARL4C, HSP90AB1, DLGAP3, SSTR1, HTT, GPR148, GNB4, GNGT1, RD3, STT3A, TMEM225, CABYR, MAP3K7, MAP3K3, ZHX1, EEF2K, MCFD2, CTSH, ELP2, ST3GAL4, KLHL17, SIM1, CNR1, FXYD3, SUOX, DHODH, CMA1, RBIS, KAT6B, RAP1A, SKAP1, BCL11B, CHRNB4, RNF111, SLC11A2, KIF20B, KRTAP4-9, NCKIPSD, SRCIN1, TP63, UBE2H, COL6A2, SLC39A4
Column: pone.0200003.s006.txt--Unnamed_694

Genes (216): ABCA4, ALDOB, STX10, H2BC15, HSF2, TRIM63, KCNA6, DUOX2, POR, CSDE1, TMEM119, TOR1AIP1, GABRB3, DEFA1, M1AP, FOLR2, HNF4G, TSPAN1, WNT4, BMP2, CBX1, SYNPR, VCAN, TBCC, NCK1, SERPINB3, SPTBN1, ATP6V0D1, MSH4, NPS, ABCD1, KDM7A, FRYL, SESN1, MAGI2, FOXC1, RTN4, SUSD4, DSG4, PRDX4, THRAP3, HESX1, SERPINE2, SNAP29, MAP3K12, CEBPG, CST3, CPAMD8, ABCE1, CREBBP, CUX2, ASXL1, STC1, OPA1, IFNL2, DMPK, VPS18, ELOB, SNTB1, EFNA1, HFE, H2AC1, PAF1, NCK2, FAIM, TMEM129, CHAT, IQSEC3, CYFIP2, HTR5A, PRB3, HCK, ITPR1, ABCC11, DCXR, H2BC12, CDC16, WNT3A, PSMB9, PTK2B, MAT1A, COL15A1, RLIM, CDK2, AGAP9, FBXO38, HSPA6, DNAJC24, KRT14, AP1S1, WBP4, KCNG1, HEXIM1, SDK1, ERBIN, TTPAL, CLEC3B, PRKCZ, SYNE2, EGFR, TRAPPC1, AHI1, MAP3K2, COX7A1, SIX3, ZFAND6, MAP3K10, RAE1, TGFB3, TNFSF18, CRACR2B, PPIA, HLA-DQA1, ACTR3, TAF1B, PLS3, PIK3R3, ALDH3B1, CHKB, DOLPP1, FLCN, DRD4, JUNB, HYAL4, TIMM9, MAGEA2B, ZNF354C, CASP3, ANAPC10, INPP5K, MMP20, AP4B1, HP1BP3, CRMP1, CLDN1, OR8A1, PDF, ADGRA2, RABL3, GGT7, CDK5R1, AK9, SULF2, TBK1, TRPC3, BRK1, WASHC1, FANCD2, KDM3A, AKAP8L, BUB1, TBC1D10C, IL36R, EYA1, UBR7, KANK1, TOM1L1, KLHL15, CUL5, ALDOC, PAFAH1B1, ZNRF2, NFE2L1, AMBP, INS, RUNX1, SH3BP5, PPRC1, PXDN, SLC17A4, LPA, SAV1, SAC3D1, ORAI1, AGRN, SMS, GRIN2D, FLOT1, DGKD, TPM3, GTF2H5, MTRFR, TET2, HYAL2, CHST14, NEK6, ABCC2, PSPC1, SCX, KCNJ3, ZFR, SPRY2, STT3B, ZNF691, SMPD3, GART, BRAF, ADRA1D, HOOK3, CCL23, CDC42, MALL, ETV5, ADAMTSL5, PARK7, ERO1B, ERO1A, ALKBH1, C1QL4, SKIL, HTRA2, OXSR1, ADCY2, H6PD, TRAPPC2L, AUP1
Column: pone.0200003.s006.txt--Unnamed_695

Genes (214): MBD3, SNX2, PRKCE, TINF2, CD14, ARFGEF2, CASP1, COL1A2, CSNK2B, UBE2J1, PITPNB, CLASP1, NOTCH1, GEMIN2, RTN4R, SOX9, TRIM33, PJA2, IMMT, RGMA, BIN3, TEX14, SLC26A3, TGFB2, IFNA13, RAD51AP1, PPTC7, CYP3A7, SIGIRR, PEF1, CTDNEP1, PIAS1, HRAS, LRP1, PDGFC, CETP, ZFPM1, OPRD1, GSTO1, SLC31A1, ZFHX4, PRL, ATP2B4, CHRNG, SERINC3, TLR4, BOK, PODNL1, DLG3, HSP90AB1, OPN1LW, CXCR4, MRPL14, CAMSAP3, BTK, IRX5, KCNH2, CBFB, SURF1, CHRM1, MAPK1, C6orf89, SYT12, EXOSC1, C5AR1, XPO1, CHRNA1, ZC3H8, TNNC2, LRP5, RTN4, SNX1, CD44, NANOS2, GSK3B, OTX2, MYL9, CAST, ATP6V1G1, MAGI2, CLPS, REL, ELP4, ELK4, ZP3, LRIT3, ACADS, MAB21L2, CCNC, TBC1D5, TRPC6, NFE2L2, TIMM17A, SLC27A2, CKM, HP1BP3, DLC1, PALM, NOCT, PER2, GLI3, POU4F2, CPN1, TERB1, PAX4, RPS6KA4, PDE7A, HEY2, OR6K2, BRAP, TP53, MRC1, S100A3, KIAA0753, VCPIP1, SYNCRIP, TNFAIP8, TGFBR1, PODN, APOC3, NMT1, KIFC1, GGTLC1, CHRNA7, BLVRB, PLET1, PGLYRP2, MAFB, GATM, TOPORS, NEDD4, HNF1A, PTK2B, DTNBP1, PCSK1, RNF34, ZMYM6, FYN, SPTBN2, CTSH, CHRNA4, TRAIP, SKA2, DDC, POLR2H, CLN8, PCDHGC3, LGALS9, SRP9, MRPL50, SNX17, GUCY2C, CALM3, NAALADL1, NR4A3, TNFRSF18, CLEC5A, TMEM129, BMP2, KCNIP2, TRIM13, RPL38, POMP, RB1CC1, FOLR1, TMEM38A, SEMG1, TH, NRP1, LAMTOR5, HOXB4, ALAD, WNT2, TSGA13, PPARD, STK25, APBA1, WNT6, FCN1, ZBTB16, OR8G5, ONECUT2, UBAP2L, TNK2, FLCN, SERPINB2, GPR15, GAB1, SLC35A2, MED17, SLC39A1, CCR2, SACK1H, CSF2, VIL1, NTRK1, PALM3, SLC32A1, FGF10, ABHD5, DMRTC2, SLC23A2, UBE2G2, ITGB1, PLEKHG5, POLR2G, SQSTM1, RICTOR, TP73, CCN2, TSPO, TFAP2B, SSBP1, RELA
Column: pone.0200003.s006.txt--Unnamed_696

Genes (215): PTGS2, DRAM1, ETV6, CLDN16, FKBP1B, TNFSF9, CAV3, GRIA4, VAV3, RPS25, CCP110, ACRBP, TGFBRAP1, CAMK2B, CKS1B, PCNT, CDK2, GHRL, PALLD, PAFAH1B1, SEMA7A, PXT1, WIPF2, LAMTOR1, MAP1B, CCSAP, MID2, B2M, FES, ZC3HAV1, PYCR2, FSHR, PDAP1, MAP2K1, HLA-B, ANGPT2, SIX2, S100A9, VPS54, IFNK, BRCA1, THY1, CNOT9, ID2, MAPK13, ORC2, FADD, NOTCH3, SLC13A5, FFAR3, TRPS1, MYOM1, TEC, TGFBR1, RAMP3, MAP2K6, SLC35A5, SLC6A3, NCK2, TNFSF11, PARL, ARPC1B, RB1, TSHB, INSL3, ARHGEF11, KPTN, GRB7, KRT17, RASSF2, PKDCC, PDGFA, SPHK2, PDCD10, UCHL1, WDFY3, UBE2N, HLA-DPA1, TFAP2A, SLC25A20, OR4C15, DDX4, HBEGF, HPR, VIP, PRKACG, RRAD, VPS18, P2RX3, RAB40C, IZUMO1, STX1B, ACVR1B, SLITRK1, SDR16C5, RASA1, KLRD1, NUDT12, QPRT, TGFB2, VCAN, SPATA18, TRPC1, PKN1, RNF20, FIG4, CCL15, MTA2, APP, ARNT2, CRKL, HPSE2, TEX14, CCDC8, STK3, NCLN, ANKRD27, NOD2, TRPM7, MYO9B, CCKAR, PFKL, GDPD5, ARHGEF2, CFAP61, NOX5, PSEN1, GIT1, MCU, GFRA4, UBC, TMEM18, CNR1, FZD5, TNXB, PEX13, PDE6H, NR1I3, SDC4, OBSCN, CHIC2, ARHGAP18, SEMA6C, UGT1A10, GCK, PABPC5, RXFP4, PRKACA, APC, NDNF, MDGA1, EPO, C4BPA, SV2A, ELP1, UGT1A9, CBX3, SOST, CLN8, PPP1R1B, TUBB, FZD6, FAM9C, NES, DHFR, ADAMTS4, CPLX2, ERN2, TOR1AIP2, RXRA, WFDC8, PTPRG, PIP4P1, POM121C, ERCC8, DSC1, PIK3CA, PGAM2, CYBRD1, AIRE, POM121, RHOXF1, MMP14, POLE3, RBM22, PIN1, ADCY4, BBS2, OR2A14, YY1, TFAP2D, NOX1, ATP6V1A, SEZ6, RIDA, P3H1, FLRT1, ADARB1, NDST1, DNAH17, RGR, GRIN2B, AIF1, RNF180, PIF1, SP2, WAPL, NR2F2, SFSWAP, MRI1, ABLIM2, PRAF2, GOT1, PLCB1, SUMO1
Column: pone.0200003.s006.txt--Unnamed_697

Genes (213): CLTRN, CHFR, POLR2G, EFNA1, DLG1, TRIM24, RFC2, PTDSS2, FCGR1A, CCL22, M6PR, FOXN4, SYK, MIOX, RTN4R, RPL23, SETMAR, HIPK2, COX5A, DOC2A, PIGZ, FBLL1, MRPL40, POLR3D, MYC, ESR1, SIRT1, SEMA3D, VHL, GAB1, ALOX12, TIMP1, TMC1, PROM1, SOD2, IRF4, METRN, ACTL7A, RP2, PTAFR, MYO7A, HMOX1, PRKAB2, ITGA5, JUNB, NFKBIB, COG2, KIF4B, DBI, SLC39A3, ZP3, NRBP1, CATSPER3, CXCL2, CENPO, GDA, FRZB, NFATC1, GPX1, NLGN2, FBXO6, TAB1, IGF1, H4C2, GDF7, NME1, TAF2, AP2A1, SLC7A2, CCNE2, CD74, TSHR, MT3, BIRC6, ATP6V1D, IL27, FUT3, CCDC13, IL10, SLC22A5, DVL1, KCNAB2, NRXN1, MYL12A, PIK3CB, TMEM59, STRN, LMO4, ZNF746, HRC, ARL6, RAB6C, SHC1, OCIAD2, CORIN, UFD1, CLSTN3, SRGAP2, MSH4, CYP2B6, KLHL26, CPB2, ISL1, BCHE, SERPINE3, PRR5L, SEMA3B, APOA5, MYL2, ABR, MTMR1, ERAP2, TLR1, ICAM1, OPN1MW2, CDC42EP5, PSMA8, PCCA, PHOX2B, PAN3, CHMP1B, EAF2, FOLR1, IRS2, UBC, OR2W1, OR4A5, OR2T7, TUT4, F8, YWHAG, DFFB, NOS1, SLC25A42, EIF2AK3, FLT3, AGAP1, SOCS2, CCNB1, C16orf89, TRAF6, RGS1, GC, RPL9, RARA, MMP13, RYK, GAS6, SHOX, TTN, NHERF1, ARID5A, ELP1, LRRK2, SMARCA2, FIG4, RFX3, TGFBR3, CYP3A4, ZFP90, PPARGC1B, PDZK1, FUT8, EARS2, LPAR1, FRS2, RPL39, GRAP2, DOK2, IL7, IPO4, AMOT, SFRP1, FBP1, DDX39B, NOL3, IRF2, NDUFV3, IFNA2, TACR1, LTA4H, MAPK8IP3, NUP37, WASHC2C, TULP1, KLRC4, UCHL1, PARP1, CNGB1, NPR1, SHANK1, SUN1, SLC25A30, GPR83, NKX1-1, CCDC88A, RPS4X, OR5L2, UMODL1, KRAS, FGF5, VTN, ATIC, IFNA16, CCNB1IP1, TGFA, FGF17, SSTR4, NCAM1, PRKAA2, TMEM237, FANCL, BUD31
Column: pone.0200003.s006.txt--Unnamed_698

Genes (216): STUB1, TIAL1, RPE65, CYP2D7, ADGRL1, MAP7, TMEM97, ECI2, CEP126, OBSCN, ME1, TET2, RASD2, INA, FOLR1, SWI5, CCKBR, CENPF, MGMT, TCF7L2, TAB3, BABAM1, CEBPG, CNTF, CD300A, COX5A, RAPGEF1, MRTFB, SGMS1, LASP1, OR8J3, TULP3, FBN1, PDE4B, VDR, LRPPRC, NEK4, CILP, GGT7, PI4KB, BMAL1, C8A, PRKD1, NUP153, HSP90AA1, FNIP1, RELN, HNF4G, FOXD2, CDKN1B, KAT5, ARHGEF7, OPHN1, RGP1, UBA2, TLR2, GOLPH3L, FOXF1, PCDH8, SYT8, MAP3K8, FDXACB1, VPS50, PRLR, UPF1, PACSIN3, PACRG, MSH2, SPN, RANGRF, CSRNP3, AFDN, LILRB1, NLGN1, C1QBP, WEE2, DACT3, NFATC2, MAP1A, TRAT1, APOO, LLGL2, CBL, ZBTB1, EPHB1, LRRK2, RIC3, HILPDA, IFNAR1, PTTG2, KIT, SNX9, NFKBIZ, MNS1, CASP10, NMRK2, AXIN2, MRPS28, ZFPM2, TMEM165, BRPF3, CALM3, PIK3R1, CUL1, P2RX2, TRPV4, RNF6, MRPL3, SSBP3, GPR37L1, PPP2CA, GPER1, PDE4D, MAPK8, NDUFC1, DAG1, DHX32, PTGER4, ADCY9, WWOX, SMARCA2, NMNAT2, VCX, ZC3H12A, CHRNA2, MAPK1, ADCYAP1, A1BG, ZFAT, OR4A47, SCARB2, S1PR3, C5, SUCLG2, GNAT1, ARHGDIA, COX5B, SUMO2, SMAD4, SLC35G1, ARHGEF9, FCER1G, OCIAD2, NLGN2, SNX18, NCDN, PLA2G4A, CCL2, HOXA5, GABBR2, OGDH, QDPR, IPO7, CA2, SYNJ1, CD81, EMC8, MAPK14, OGFOD1, PIAS2, ZNF205, ALK, SMC5, UBQLN4, NOS1, NR6A1, IFITM3, POMT2, PDCD4, E2F4, FXYD3, ECM1, COMMD6, MRPL15, NKD1, NUP133, PDXP, TMEM8B, POFUT1, PTPA, CRMP1, TGFB1I1, CHM, ATP6V1E1, KCNK9, TENM4, NCOA2, OPRM1, DGKB, AQR, SEZ6L, ZEB2, SLC25A24, IFT20, VPS4B, CAV1, ARPC5L, ITIH6, ZNF551, HNRNPM, TRIM34, APLP2, TIMELESS, ZNRF4, PARP16, CREBL2, PLEKHO1, TTC19, LGALS1, RGS2, RPS27A, STAT6, CREBRF, CSNK1E, INPP5F, TNF
Column: pone.0200003.s006.txt--Unnamed_699

Genes (215): AMBP, MIF, ARSG, KSR1, TBX3, VAMP7, DCTN1, PRKAA2, FLRT2, GRB10, IQSEC1, RAPGEF1, RASGRP1, PRKCI, ACVR1, CHRM4, IL15, PIN1, SYCP3, PSMD6, LRP8, EDNRA, AKT2, C2CD3, SLX1B, RSAD2, NLRP2, SGMS1, RGS4, CEP57, DKK2, SLC25A48, STX2, THRA, EIF3H, EDEM2, RAP2B, GRID2, ALPK1, PRRX1, GET3, TEC, HCLS1, SYNDIG1L, OR1J1, CHMP5, SLC28A1, MAP3K15, NR0B2, BCAS3, KCNG2, HRH3, ZSWIM6, MPV17, FFAR1, GNAI3, MRPS18C, TP73, CCL28, PTTG1, POLR2K, BAHD1, TULP1, FGF19, MT3, NKX2-6, BET1L, STT3B, CAV1, MTM1, FRRS1L, SP100, SMURF2, TLR3, TGFB1, CORO1C, PIK3R6, TAF8, BEST2, DHRS7C, PTK2, BRCC3, CCT6B, SIAH1, TNFRSF13C, PANK2, DIXDC1, CD209, DVL1, CHEK2, RAB4B, VPS28, CHI3L1, SFRP2, PSPC1, DHCR24, EIF4A1, G3BP2, SYNE1, NEUROG3, RHOQ, MTCH1, PSMC1, TWF2, CSRP3, NOL3, ADGRG3, ESR1, IL12B, USP17L2, CDK6, CEP290, HPSE2, NTF3, FAS, ACO2, MTMR8, CXXC1, TAOK1, TTC7B, GABRG3, NFIB, UGT2B15, HCK, ADM, ZNF346, PRDX3, ZNF462, MCF2L, TAF2, SCARA3, CDK12, PRR5, MED1, PDCL, ZMAT2, TBXT, RPS6KA4, RAPGEF2, IFNA17, PHLDB2, ZYX, P2RX6, ZNF613, PRKCD, ZER1, MRTO4, AMN, CSF3R, ATP1A1, IPO9, DNM2, RUSC1, PLXNB3, BPHL, FCGR3B, ZNF326, CLIC4, PDX1, HLA-DRB1, FTH1, H2AC13, GPC1, OSM, IL23R, ARID4B, DMRTC2, SLC4A11, ME3, CD40, CHRNE, ALDH1A2, SH3GL2, NEK2, PHF1, APOBEC3F, IDNK, MMS19, FOSB, DPYSL5, PDCD10, UBE2S, RIPPLY2, RND2, POLR2D, TPTE2, GCGR, SETDB2, KAT2B, SLC30A7, TAS2R31, GSK3B, LTB, F7, SECISBP2, SPACA3, DUSP14, BCL11B, COX7A1, MARK4, FFAR3, IFNLR1, EZH1, SALL2, ITPR3, PTPN23, TSG101, ARPC4, LZTS1, NDST2, CCKAR, PRELP, AMOTL1, HES6, BHLHA15
Column: pone.0200003.s006.txt--Unnamed_700

Genes (210): UNC13C, INTS5, ACTN4, ARFIP1, GRB2, SNX16, CCAR2, UGT1A8, RGS7, LRRTM2, RAB40AL, STXBP6, CENPV, TIMM8A, UTP3, SDCCAG8, TRIM72, JPH3, GNAQ, COL6A3, KIT, AOAH, DLL4, CYP2B6, RIGI, NUMB, SLITRK4, VCX2, CDK5, ADCY9, ARHGAP35, PCBD1, ZG16, DNAAF5, BAX, CD8A, DLG4, G6PC1, NFKBIE, GBP2, GAS6, CYLD, DDX39B, GPM6A, SLC2A1, PIP5K1C, USP22, ADORA1, RASSF2, ECT2, BBS1, ATXN3L, CPLANE1, FBXO17, SCP2, BCL2L2, PPP6R1, RFX6, IL17A, RCC2, UNC13B, SNAP25, HAUS5, SRP54, LYN, LTN1, GABARAP, MTSS1, BPI, CRHR2, BCKDHA, HEY1, AGTR2, IGBP1, FRS3, SYNE3, LCK, FEZF2, KLK14, NMI, CABIN1, CCNO, UBASH3B, FLT1, EPO, DCAF13, MBD2, PHLDB2, FOXM1, ME1, DERL1, WNT3A, TUBB, PGLYRP4, CRYM, CSNK2B, STAT1, ELF5, BTK, SENP2, RDH8, IL6R, RAD50, ZYG11B, NKX3-1, NUAK1, AKAP5, UGT1A4, LOXHD1, SAA1, GLG1, TRIP6, APBB1, CADM1, TLR4, ZC3HC1, SEPHS1, TIMP3, FERD3L, ATG4C, GPR139, KLHL5, PSMF1, SPTLC2, NFIB, MSI1, MTIF2, CYC1, PPCS, CLIC6, LILRB2, EP300, TBXT, SCARB1, PSMD3, DUSP7, MNS1, DNASE1L1, PLK1, LGI4, PAK6, CDKN1A, IL23R, PSAP, C5AR1, TNFRSF1A, P2RY2, ZFYVE1, SMG1, TNFRSF8, RIMS2, ABCA9, NUP107, KLHL22, DRC4, EIF2AK4, ZDHHC2, IQGAP3, LFNG, ABCB4, SHTN1, SSX2IP, KRTAP1-4, TRIM62, NPFFR1, CBS, EIF2A, TIAM1, CYBB, RSKR, SERPINB9, RGCC, USP19, ART1, SLX1B, NLGN2, RAB13, PTK2B, CNBP, OR52E2, POLR2J, KDM5A, NUS1, COL7A1, ACVR1B, SLC4A8, TBX2, LY86, PI16, FGF4, PDE4B, RGR, TGFB1, IFT20, ASAP1, KRT18, RFC3, TWIST1, HAVCR2, CAV1, IL34, RAB11A, PDX1, SPP1, PARM1, PSMC2, PSMC4, MED11, BGLAP, UNK
Column: pone.0200003.s006.txt--Unnamed_701

Paper: PMC6049916 (part 118 of 145)
